Paper: PMC3436827
Gene lists read by software from the paper's tables and supplementary files (Rummagene). Names were converted to human gene symbols, whatever the organism studied; row order is not kept.

Column: bts400.nxml--Gene
Caption: in the fish orthologs. Surprisingly, the majority of the genes exhibited the ‘winner-takes-all’ pattern (**Table 1**)  Classification of retention patterns of intronic/UTR UCNEs in fish orthologs for the top UCNE-enriched genesNPAS3DACH1FOXP2EBF3FOXP1AUTS2ZEB2ZFPM2SOX6ESRRGEBF1PBX3MEIS2OLA1EHBP1DACH2MEIS1NBEAPOLA1SATB1
Genes (20): EBF3 DACH2 PBX3 DACH1 SOX6 SATB1 EBF1 ESRRG MEIS2 NPAS3 ZFPM2 AUTS2 NBEA EHBP1 MEIS1 OLA1 POLA1 FOXP2 ZEB2 FOXP1
